Paper: PMC9682003
Gene lists read by software from the paper's tables and supplementary files (Rummagene). Names were converted to human gene symbols, whatever the organism studied; row order is not kept.

Column: fgene-13-997319.nxml--Gene_symbol
Caption: extracted from the previous study (Wang, et al., 2021). Their information is shown in **Table 1**  Differences in expression of pyroptosis-related genes between LUAD and normal samplesAIM2CARD8CASP1CASP3CASP4CASP5CASP6CASP8DDX3XGBP1GBP2GBP5GSDMAGSDMBGSDMCGSDMDGSDMEGZMAGZMBHMGB1IFI16IL18IL1BIRF1IRF2IRF8MEFVNAIPNEK7NLRC3NLRC4NLRC5NLRP1NLRP12NLRP2NLRP3NLRP6NLRP7NLRP9NOD1NOD2NR2C2P2RX7PKN1PKN2PYCARDTNFZBP1
Genes (48): AIM2, CARD8, CASP1, CASP3, CASP4, CASP5, CASP6, CASP8, DDX3X, GBP1, GBP2, GBP5, GSDMA, GSDMB, GSDMC, GSDMD, GSDME, GZMA, GZMB, HMGB1, IFI16, IL18, IL1B, IRF1, IRF2, IRF8, MEFV, NAIP, NEK7, NLRC3, NLRC4, NLRC5, NLRP1, NLRP12, NLRP2, NLRP3, NLRP6, NLRP7, NLRP9, NOD1, NOD2, NR2C2, P2RX7, PKN1, PKN2, PYCARD, TNF, ZBP1
